Paper: PMC6469425
Source: Rummagene, which extracts columns of genes from supplementary tables. Genes are given as human symbols even where the study used another organism, and not in the table's order.

Column: 999.nxml--Human_Ortholog
Caption: human orthologs that are associated with morphological defects as part of channelopathies in humans (**Table 5**)  Human channelopathies with Drosophila orthologs identified in screenKCNK9TRPV4UNC80NALCNCHRNA7
Genes (5): CHRNA7 KCNK9 NALCN TRPV4 UNC80
